Source: Rummagene, which extracts columns of genes from supplementary tables. Genes are given as human symbols even where the study used another organism, and not in the table's order.

Genes (871): ABCC6, ABHD11, ABHD12, ABHD17A, ABHD3, ABLIM1, ACAD10, ACD, ACSF2, ADA, ADAM15, ADCY3, ADGRG1, ADPGK, AFMID, AFTPH, AGAP4, AHCTF1, AHI1, ALG11, ALG5, ALG8, AMZ2, ANAPC16, ANAPC7, ANKHD1, ANKMY2, ANKRD10, ANKRD12, ANKRD13D, ANKRD16, ANKRD23, ANKRD30A, ANKRD36B, ANKRD42, ANKS1A, ANKS3, ANKS6, ANKZF1, ANLN, APLP2, APMAP, APP, ARAP1, ARFGAP2, ARHGAP12, ARHGEF10L, ARHGEF26, ARHGEF40, ARHGEF7, ARID3A, ARID4A, ARID4B, ARK2N, ARL14EP, ARL16, ARMC8, ARSD, ARSG, ASCC2, ASL, ASPH, ASXL1, ATAD2B, ATG10, ATG4B, ATOX1, ATP2C1, ATP6V0B, ATP6V1B1, ATP7A, ATXN2, AURKA, BABAM1, BAG6, BBIP1, BBOF1, BBS4, BCAP29, BCL9L, BDP1, BLTP2, BNIP2, BPHL, BPNT2, BRCC3, BRD8, BRIP1, BROX, BRPF1, C1orf159, C2orf76, CABIN1, CACNB1, CALM2, CAMK2G, CAMLG, CAMTA1, CANT1, CAP2, CAPN3, CAPN9, CAPRIN2, CASP8, CCDC125, CCDC157, CCDC32, CCDC57, CCDC90B, CCNC, CCNI, CCP110, CD46, CDC16, CDC25B, CDC27, CDC42SE2, CDCA7, CDHR5, CDK10, CDK12, CDK16, CDK19, CDKN3, CENPU, CEP131, CEP290, CEP89, CFAP119, CFAP44, CHAF1A, CHD2, CHEK2, CHID1, CHTF18, CHTF8, CLDND1, CLK2, CLMB, CLN3, CMC2, CNIH4, CNN2, CNOT1, CNOT10, CNOT2, CNOT6, CNTFR, COA1, COPS3, COPS7B, COQ2, COQ4, COX7A2, CPNE3, CREM, CRTC1, CRYZ, CSTF2, CTBP2, CYB561A3, CYP4B1, D2HGDH, DAG1, DAP3, DARS2, DCAF8, DCBLD2, DCST2, DDHD2, DDR1, DDX19A, DDX19B, DELE1, DENND10, DENND6B, DET1, DGKD, DGUOK, DHPS, DHRS3, DMKN, DMTF1, DMXL2, DNAH5, DNAI1, DNAJC2, DNAJC22, DNASE1, DNHD1, DNM1L, DPH5, DPH7, DPY30, DROSHA, DSTN, DTNB, DYNC1LI1, EDEM2, EFHC1, EIF2D, EIF2S2, EIF4A2, EIF4G1, EIF4G3, EIF4H, ELF2, ELF5, ELMOD3, ELP2, EME1, EMSY, ENOSF1, ENTPD5, EOLA2, EPN2, EPS8L2, ERBB2, ERC1, ERLIN2, ERP29, ETNK2, EXD3, EXOC3, EXOC7, FAHD2B, FAM120B, FAM161A, FAM168A, FAM47E-STBD1, FANCI, FANK1, FARP2, FBH1, FBXL20, FBXL3, FBXL4, FBXW11, FBXW4, FBXW8, FBXW9, FDPS, FGFR1, FGFR3, FKTN, FLAD1, FLVCR1, FNIP1, FNIP2, FRMD4A, FRS2, FTCDNL1, FXR1, GAA, GAB2, GABPB1, GAK, GALNS, GALNT11, GALNT6, GALT, GANAB, GANC, GAPVD1, GAS2L3, GATAD1, GATAD2A, GATD3, GBA2, GBP3, GEMIN6, GGA1, GIN1, GINS1, GINS3, GLCE, GLS2, GLT8D1, GON4L, GP2, GPCPD1, GRAMD2A, GRB10, GRIK4, GRPEL2, GTF2H2C, GTF2IRD2B, GTPBP10, GUSB, HAUS1, HAUS4, HEATR6, HECTD4, HELQ, HERC3, HERC4, HGSNAT, HMOX2, HOOK3, HPS5, HRAS, HROB, HSD17B1, HSF1, HYI, ICA1, IDE, IFNAR1, IKZF2, IL17RB, IL17RC, IL6ST, INF2, INPP5F, INPP5K, INTS12, INTS15, INTS3, INTS4, IRF7, ITGB6, ITPRID2, JARID2, JKAMP, JMJD8, KANSL3, KAT6A, KAT7, KCNE4, KCNH1, KCTD15, KIAA0040, KIAA0586, KIF12, KIF1C, KIF20A, KLHL7, KMT2C, KMT5A, KMT5B, KMT5C, KPNA1, KRABD5, KSR1, KTN1, LAMA5, LARP4, LARP4B, LARP7, LCLAT1, LMBR1, LPIN1, LRR1, LRRC23, LRRC37B, LRRC8B, LRRCC1, LTB4R2, LUC7L3, LYPD6B, LYRM7, MADD, MAGI1, MAGOHB, MALRD1, MALT1, MAMDC4, MANBA, MAP2K5, MAPK3, MARF1, MARK2, MASTL, MATCAP2, MAVS, MB, MCM8, MCM9, MCMDC2, MCRIP2, MED15, MED31, MEF2A, MEF2D, MEGF6, METAP1, METTL1, METTL27, METTL4, METTL6, MFSD12, MFSD8, MICOS10, MIEF1, MIOS, MITD1, MKNK2, MLH3, MLLT1, MLLT10, MLPH, MMS19, MPHOSPH9, MPRIP, MPV17, MRM3, MRPL18, MRPL19, MRPL47, MRPS18B, MRPS28, MRTFA, MSANTD2, MSI2, MST1R, MTCH2, MTFR1, MTHFSD, MTIF3, MTMR14, MTURN, MUC20, MUC5B, MYB, MYO5C, MYO9A, MZT2B, N4BP2L1, N4BP2L2, NAA16, NAALADL2, NADK, NADSYN1, NAPB, NARF, NASP, NAT9, NAXD, NBN, NBPF15, NBPF9, NCAPD3, NCBP1, NDE1, NDUFAF5, NDUFAF6, NDUFS4, NEK5, NEMP1, NFATC4, NFIB, NIBAN2, NIPA2, NME7, NPAS1, NPIPA6, NPIPA9, NPRL3, NQO1, NRCAM, NSD2, NSMCE4A, NT5C, NUCB2, NUP155, NUP210, NUP50, NUP54, NUP58, NUP62, NUP85, NVL, OFD1, OGA, OIP5, OPA1, OPLAH, OSBP2, OSER1, OTULIN, P2RX4, P4HA1, PABPC1L, PABPC4, PACRGL, PACSIN2, PAFAH1B1, PARD3, PARPBP, PAXBP1, PBRM1, PCDH1, PCNP, PDCD6, PDHA1, PDPR, PDSS2, PDXDC1, PDZK1, PET100, PEX1, PFKL, PFKM, PHC1, PHF21A, PHF3, PHOSPHO2, PHYKPL, PICALM, PIGF, PIGG, PIGL, PIGN, PIK3C3, PIKFYVE, PIP4K2C, PLCB1, PLCXD1, PLEKHA7, PLEKHA8, PLEKHB2, PLEKHM1, PLPP1, PLSCR1, PODNL1, POLE2, POLR1C, POLR3GL, PPDPF, PPFIA1, PPP1R21, PPP1R7, PPP2R2D, PPP2R5A, PPP2R5C, PPP3CA, PPP4R3B, PPP6R2, PRDM2, PRDX5, PRELID3A, PRKCZ, PRLR, PRPF38B, PRPSAP2, PRR7, PSMB5, PSME3IP1, PSMG4, PSPH, PTDSS2, PTGR2, PTK2, PTK2B, PTPN13, PTPN18, PTPN3, PTPRG, PUS7, PXMP2, PXN, QSOX2, QTRT2, R3HDM1, R3HDM2, RAB35, RAB4B, RAB5IF, RABEPK, RACGAP1, RAD23B, RALGPS1, RANBP3, RAPGEF2, RAPH1, RASA1, RASEF, RASSF8, RBIS, RBM10, RBM24, RBM3, RBM33, RBM47, RBMXL1, RBPJ, RECQL, REEP5, REPIN1, RFFL, RGL3, RGS12, RHBDL1, RHOT1, RHPN1, RICTOR, RMND1, RNF121, RNF13, RNF32, RNF38, ROR2, RPL10, RPL7L1, RPN2, RSRC2, RTCA, RTTN, RWDD3, SAAL1, SAFB2, SANBR, SAP30L, SAT1, SAXO6, SCAMP5, SCUBE2, SDC1, SDHAF2, SEC11A, SEC16A, SEC22B, SEC24B, SEC24C, SEMA3B, SENP7, SEPTIN2, SERPINA5, SERPINH1, SESTD1, SETD1A, SETD5, SF1, SF3B6, SFI1, SFXN5, SH2D3A, SH3TC1, SHMT1, SIRAL2, SKA2, SLAIN2, SLC12A9, SLC20A1, SLC22A17, SLC25A14, SLC25A16, SLC25A17, SLC25A26, SLC25A30, SLC25A40, SLC25A45, SLC29A2, SLC30A9, SLC33A2, SLC35A1, SLC35A3, SLC38A1, SLC43A1, SLC4A10, SLC4A5, SLC50A1, SMARCD1, SMIM14, SMUG1, SMURF2, SNU13, SNX14, SNX16, SNX21, SNX6, SORL1, SOS1, SP110, SP2, SPAG1, SPAG16, SPAG4, SPATS2L, SPDEF, SPG11, SPG7, SPIDR, SPIN3, SPINT2, SPNS2, SPON2, SPOP, SPOPL, SRCIN1, SRPK1, SRRM1, SRRM2, SRSF11, ST7L, STAG1, STARD3NL, STAU1, STING1, STK25, STK32C, STOML1, STRN3, STX16, SUCO, SUN1, SUOX, SUSD4, SYCP2, SYNC, SYNE2, SYT7, SYTL1, SYTL4, TAB3, TAMM41, TANC2, TARBP1, TASOR2, TATDN3, TBC1D1, TBC1D12, TBC1D25, TBC1D5, TBCD, TBL1XR1, TCERG1, TCF12, TCOF1, TCTN1, TFDP1, TFPT, TGDS, THRB, TIAL1, TINF2, TJAP1, TLK1, TLR5, TM9SF4, TMC4, TMCC1, TMED5, TMEM116, TMEM145, TMEM147, TMEM14B, TMEM150A, TMEM183A, TMEM184A, TMEM209, TMEM218, TMEM245, TMEM254, TMEM267, TMEM50A, TMEM63A, TMEM69, TMEM94, TMPO, TMX2, TNFSF10, TNK2, TNRC18, TNRC6C, TPCN1, TRIM16, TRIM36, TRIM37, TRIQK, TRMO, TRMT2B, TRMT61B, TROAP, TRPT1, TSNARE1, TSPAN17, TTC21B, TTC23, TTC3, TTC38, TTC7A, TUBD1, TUBGCP3, TWF1, TXNDC16, UBAC2, UBAP2, UBE2D4, UBE2I, UBE2J2, UBE2Q2, UBE3A, UBE4A, UBQLN4, UBXN11, UBXN2A, UBXN4, UCHL5, UNC50, UNK, UROS, USP10, USP24, USP25, USP33, USP7, VAX2, VKORC1, VPS29, VPS36, VPS41, VPS8, VSIG10, VTA1, VTI1B, WASF1, WASHC5, WBP1, WDFY2, WDR20, WDR45B, WDR53, WDR62, WIPI1, WIPI2, WNK2, WWP2, XPO1, XPO6, YIPF4, YLPM1, YTHDF2, YY1AP1, ZBTB49, ZCCHC9, ZDHHC20, ZER1, ZIK1, ZNF10, ZNF107, ZNF134, ZNF142, ZNF185, ZNF189, ZNF195, ZNF268, ZNF3, ZNF337, ZNF34, ZNF428, ZNF516, ZNF532, ZNF550, ZNF567, ZNF577, ZNF598, ZNF605, ZNF630, ZNF653, ZNF654, ZNF655, ZNF664, ZNF678, ZNF687, ZNF692, ZNF783, ZNF875, ZNG1B, ZNG1C, ZZZ3
Column: can-25-4971_table_s14_suppst14.xlsx-HCI011-SE_MATS_JC-GeneID

Genes (868): ABCC6, ABHD11, ABHD12, ABHD17A, ABHD3, ABLIM1, ACAD10, ACD, ACSF2, ADA, ADAM15, ADCY3, ADGRG1, ADPGK, AFMID, AFTPH, AGAP4, AHCTF1, AHI1, ALG11, ALG5, ALG8, AMZ2, ANAPC16, ANAPC7, ANKHD1, ANKMY2, ANKRD10, ANKRD12, ANKRD13D, ANKRD16, ANKRD23, ANKRD30A, ANKRD36B, ANKRD42, ANKS1A, ANKS3, ANKS6, ANKZF1, ANLN, APLP2, APMAP, APP, ARAP1, ARFGAP2, ARHGAP12, ARHGEF10L, ARHGEF26, ARHGEF40, ARHGEF7, ARID3A, ARID4A, ARID4B, ARK2N, ARL14EP, ARL16, ARMC8, ARSD, ARSG, ASCC2, ASL, ASPH, ASXL1, ATAD2B, ATG10, ATG4B, ATOX1, ATP2C1, ATP6V0B, ATP6V1B1, ATP7A, ATXN2, AURKA, BABAM1, BAG6, BBIP1, BBOF1, BBS4, BCAP29, BCL9L, BDP1, BLTP2, BNIP2, BPHL, BPNT2, BRCC3, BRD8, BRIP1, BROX, BRPF1, C1orf159, C2orf76, CABIN1, CACNB1, CALM2, CAMK2G, CAMLG, CAMTA1, CANT1, CAP2, CAPN3, CAPN9, CAPRIN2, CASP8, CCDC125, CCDC157, CCDC32, CCDC57, CCDC90B, CCNC, CCNI, CCP110, CD46, CDC16, CDC25B, CDC27, CDC42SE2, CDCA7, CDHR5, CDK10, CDK12, CDK16, CDK19, CDKN3, CENPU, CEP131, CEP290, CEP89, CFAP119, CFAP44, CHAF1A, CHD2, CHEK2, CHID1, CHTF18, CHTF8, CLDND1, CLK2, CLMB, CLN3, CMC2, CNIH4, CNN2, CNOT1, CNOT10, CNOT2, CNOT6, CNTFR, COA1, COPS3, COPS7B, COQ2, COQ4, COX7A2, CPNE3, CREM, CRTC1, CRYZ, CSTF2, CTBP2, CYB561A3, CYP4B1, D2HGDH, DAG1, DAP3, DARS2, DCAF8, DCBLD2, DCST2, DDHD2, DDR1, DDX19A, DDX19B, DELE1, DENND10, DENND6B, DET1, DGKD, DGUOK, DHPS, DHRS3, DMKN, DMTF1, DMXL2, DNAH5, DNAI1, DNAJC2, DNAJC22, DNASE1, DNHD1, DNM1L, DPH5, DPH7, DPY30, DROSHA, DSTN, DTNB, DYNC1LI1, EDEM2, EFHC1, EIF2D, EIF2S2, EIF4A2, EIF4G1, EIF4G3, EIF4H, ELF2, ELF5, ELMOD3, ELP2, EME1, EMSY, ENOSF1, ENTPD5, EOLA2, EPN2, EPS8L2, ERBB2, ERC1, ERLIN2, ERP29, ETNK2, EXD3, EXOC3, EXOC7, FAHD2B, FAM120B, FAM161A, FAM168A, FAM47E-STBD1, FANCI, FANK1, FARP2, FBH1, FBXL20, FBXL3, FBXL4, FBXW11, FBXW4, FBXW8, FBXW9, FDPS, FGFR1, FGFR3, FKTN, FLAD1, FLVCR1, FNIP1, FNIP2, FRMD4A, FRS2, FTCDNL1, FXR1, GAA, GAB2, GABPB1, GAK, GALNS, GALNT11, GALNT6, GALT, GANAB, GANC, GAPVD1, GAS2L3, GATAD1, GATAD2A, GATD3, GBA2, GBP3, GEMIN6, GGA1, GIN1, GINS1, GINS3, GLCE, GLS2, GLT8D1, GON4L, GP2, GPCPD1, GPR75-ASB3, GRAMD2A, GRB10, GRIK4, GRPEL2, GTF2H2C, GTF2IRD2B, GTPBP10, GUSB, HAUS1, HAUS4, HEATR6, HECTD4, HELQ, HERC3, HERC4, HGSNAT, HMOX2, HOOK3, HPS5, HRAS, HROB, HSD17B1, HSF1, HYI, ICA1, IDE, IFNAR1, IKZF2, IL17RB, IL17RC, IL6ST, INF2, INPP5F, INPP5K, INTS12, INTS15, INTS3, INTS4, IRF7, ITGB6, ITPRID2, JARID2, JKAMP, JMJD8, KANSL3, KAT6A, KAT7, KCNE4, KCNH1, KCTD15, KIAA0040, KIAA0586, KIF12, KIF1C, KIF20A, KLHL7, KMT2C, KMT5A, KMT5B, KMT5C, KPNA1, KRABD5, KSR1, KTN1, LAMA5, LARP4, LARP4B, LARP7, LCLAT1, LMBR1, LPIN1, LRR1, LRRC23, LRRC37B, LRRC8B, LRRCC1, LTB4R2, LUC7L3, LYPD6B, LYRM7, MADD, MAGI1, MAGOHB, MALRD1, MALT1, MAMDC4, MANBA, MAP2K5, MAPK3, MARF1, MARK2, MASTL, MATCAP2, MAVS, MB, MCM8, MCM9, MCMDC2, MCRIP2, MED15, MED31, MEF2A, MEF2D, MEGF6, METAP1, METTL1, METTL27, METTL4, METTL6, MFSD12, MFSD8, MICOS10, MIEF1, MIOS, MITD1, MKNK2, MLH3, MLLT1, MLLT10, MLPH, MMS19, MPHOSPH9, MPRIP, MPV17, MRM3, MRPL18, MRPL19, MRPL47, MRPS18B, MRPS28, MRTFA, MSANTD2, MSI2, MST1R, MTCH2, MTFR1, MTHFSD, MTIF3, MTMR14, MTURN, MUC20, MUC5B, MYB, MYO5C, MYO9A, MZT2B, N4BP2L1, N4BP2L2, NAA16, NAALADL2, NADK, NADSYN1, NAPB, NARF, NASP, NAT9, NAXD, NBN, NBPF15, NBPF9, NCAPD3, NCBP1, NDE1, NDUFAF5, NDUFAF6, NDUFS4, NEK5, NEMP1, NFATC4, NFIB, NIBAN2, NIPA2, NME7, NPAS1, NPRL3, NQO1, NRCAM, NSD2, NSMCE4A, NT5C, NUCB2, NUP155, NUP210, NUP50, NUP54, NUP58, NUP62, NUP85, NVL, OFD1, OGA, OIP5, OPA1, OPLAH, OSBP2, OSER1, OTULIN, P2RX4, P4HA1, PABPC1L, PABPC4, PACRGL, PACSIN2, PAFAH1B1, PARD3, PARPBP, PAXBP1, PBRM1, PCDH1, PCNP, PDCD6, PDHA1, PDPR, PDSS2, PDXDC1, PDZK1, PET100, PEX1, PFKL, PFKM, PHC1, PHF21A, PHF3, PHOSPHO2, PHYKPL, PICALM, PIGF, PIGG, PIGL, PIGN, PIK3C3, PIKFYVE, PIP4K2C, PLCB1, PLCXD1, PLEKHA7, PLEKHA8, PLEKHB2, PLEKHM1, PLPP1, PLSCR1, PODNL1, POLE2, POLR1C, POLR3GL, PPDPF, PPFIA1, PPP1R21, PPP1R7, PPP2R2D, PPP2R5A, PPP2R5C, PPP3CA, PPP4R3B, PPP6R2, PRDM2, PRDX5, PRELID3A, PRKCZ, PRLR, PRPF38B, PRPSAP2, PRR7, PSMB5, PSME3IP1, PSMG4, PSPH, PTDSS2, PTGR2, PTK2, PTK2B, PTPN13, PTPN18, PTPN3, PTPRG, PUS7, PXMP2, PXN, QSOX2, QTRT2, R3HDM1, R3HDM2, RAB35, RAB4B, RAB5IF, RABEPK, RACGAP1, RAD23B, RALGPS1, RANBP3, RAPGEF2, RAPH1, RASA1, RASEF, RASSF8, RBIS, RBM10, RBM24, RBM3, RBM33, RBM47, RBMXL1, RBPJ, RECQL, REEP5, REPIN1, RFFL, RGL3, RGS12, RHBDL1, RHOT1, RHPN1, RICTOR, RMND1, RNF121, RNF13, RNF32, RNF38, ROR2, RPL10, RPL7L1, RPN2, RSRC2, RTCA, RTTN, RWDD3, SAAL1, SAFB2, SANBR, SAP30L, SAT1, SAXO6, SCAMP5, SCUBE2, SDC1, SDHAF2, SEC11A, SEC16A, SEC22B, SEC24B, SEC24C, SEMA3B, SENP7, SERPINA5, SERPINH1, SESTD1, SETD1A, SETD5, SF1, SF3B6, SFI1, SFXN5, SH2D3A, SH3TC1, SHMT1, SIRAL2, SKA2, SLAIN2, SLC12A9, SLC20A1, SLC22A17, SLC25A14, SLC25A16, SLC25A17, SLC25A26, SLC25A30, SLC25A40, SLC25A45, SLC29A2, SLC30A9, SLC33A2, SLC35A1, SLC35A3, SLC38A1, SLC43A1, SLC4A10, SLC4A5, SLC50A1, SMARCD1, SMIM14, SMUG1, SMURF2, SNU13, SNX14, SNX16, SNX21, SNX6, SORL1, SOS1, SP110, SP2, SPAG1, SPAG16, SPAG4, SPATS2L, SPDEF, SPG11, SPG7, SPIDR, SPIN3, SPINT2, SPNS2, SPON2, SPOP, SPOPL, SRCIN1, SRPK1, SRRM1, SRRM2, SRSF11, ST7L, STAG1, STARD3NL, STAU1, STING1, STK25, STK32C, STOML1, STRN3, STX16, SUCO, SUN1, SUOX, SUSD4, SYCP2, SYNC, SYNE2, SYT7, SYTL1, SYTL4, TAB3, TAMM41, TANC2, TARBP1, TASOR2, TATDN3, TBC1D1, TBC1D12, TBC1D25, TBC1D5, TBCD, TBCE, TBL1XR1, TCERG1, TCF12, TCOF1, TCTN1, TFDP1, TFPT, TGDS, THRB, TIAL1, TINF2, TJAP1, TLK1, TLR5, TM9SF4, TMC4, TMCC1, TMED5, TMEM116, TMEM145, TMEM147, TMEM14B, TMEM150A, TMEM183A, TMEM184A, TMEM209, TMEM218, TMEM245, TMEM254, TMEM267, TMEM50A, TMEM63A, TMEM69, TMEM94, TMPO, TMX2, TNFSF10, TNK2, TNRC18, TNRC6C, TPCN1, TRIM16, TRIM36, TRIM37, TRIQK, TRMO, TRMT2B, TRMT61B, TROAP, TRPT1, TSNARE1, TSPAN17, TTC21B, TTC23, TTC3, TTC38, TTC7A, TUBD1, TUBGCP3, TWF1, TXNDC16, UBAC2, UBAP2, UBE2D4, UBE2I, UBE2J2, UBE2Q2, UBE3A, UBE4A, UBQLN4, UBXN11, UBXN2A, UBXN4, UCHL5, UNC50, UNK, UROS, USP10, USP24, USP25, USP33, USP7, VAX2, VKORC1, VPS29, VPS36, VPS41, VPS8, VSIG10, VTA1, VTI1B, WASF1, WASHC5, WBP1, WDFY2, WDR20, WDR45B, WDR53, WDR62, WIPI1, WIPI2, WNK2, WWP2, XPO1, XPO6, YIPF4, YLPM1, YTHDF2, YY1AP1, ZBTB49, ZCCHC9, ZDHHC20, ZER1, ZIK1, ZNF10, ZNF107, ZNF134, ZNF142, ZNF185, ZNF189, ZNF195, ZNF268, ZNF3, ZNF337, ZNF34, ZNF428, ZNF516, ZNF532, ZNF550, ZNF567, ZNF577, ZNF598, ZNF605, ZNF630, ZNF653, ZNF654, ZNF655, ZNF664, ZNF678, ZNF687, ZNF692, ZNF783, ZNF875, ZNG1B
Column: can-25-4971_table_s14_suppst14.xlsx-HCI011-SE_MATS_JC-geneSymbol

Genes (420): ABCA2, ABCA5, ABHD16A, ABLIM2, ACOT8, ACY1, ADAM17, ADAT1, ADD1, ADGRG1, ADNP, AFDN, ALAS1, ALKBH1, ALKBH6, ALPK1, ANKHD1, ANKRD13D, ANKRD23, AP1G2, AP5S1, APEH, APTX, ARAP1, ARFGAP2, ARID3B, ATG16L2, ATP13A2, ATP6V0A1, ATRX, ATXN2L, AUP1, B4GALNT1, BAZ2A, BCLAF1, BMP1, BSDC1, BUD31, C19orf33, C21orf58, CAPN10, CARD8, CARS2, CBARP, CBX3, CBY1, CCDC106, CCDC51, CCDC74A, CCDC78, CCSAP, CDC25A, CDC27, CDC34, CDCA3, CDH18, CDKN3, CEACAM5, CELF1, CENPL, CENPV, CEP170B, CEP192, CEP70, CEP76, CEP97, CERT1, CFAP119, CHCHD7, CHD2, CHD3, CHKB, CIART, CIRBP, CIZ1, CLK2, CNBP, CNDP2, CNOT3, COL5A1, COMMD4, COPS5, COX6C, CPAMD8, CPNE1, CPSF4, CPSF7, CREBBP, CRISPLD2, CUX1, CWF19L1, DALRD3, DDB2, DDR1, DDX11, DDX39A, DDX41, DEPDC4, DHPS, DHRS1, DIS3L, DNAJC10, DNAJC21, DNM1, DNMT1, DOCK1, DTX3, DUS4L, DYNC1I2, DYNC2H1, DYNC2LI1, ECHDC2, EDF1, EEF1D, EFNA1, EGFL8, EIF2B2, EIF2B5, EIF4A1, EIF4A2, EIF4G1, ELF2, ELP2, EMC1, EML3, ENPP1, ENY2, EP400, EPB41, EPG5, EPN1, ERBB2, ERFE, ERI3, ERVK3-1, ETNK2, FADS3, FAM110A, FAM76B, FBXO17, FBXW5, FCSK, FECH, FIRRM, FOXP4, FPGS, FRYL, FSCN2, FUBP1, FUZ, GABPB2, GCLC, GEN1, GGA3, GIT2, GMPPA, GPAA1, GPAT2, GPHRB, GPR108, GRAMD2B, GRINA, GTPBP3, HAGHL, HECTD1, HEXB, HLA-C, HM13, HMGN1, HNRNPH1, HOOK2, HSF1, IBTK, IDH3G, IGSF8, IL17RC, IL17RE, IL20RA, IMPDH1, INPPL1, IP6K2, ISOC2, ISYNA1, ITFG2, JOSD2, KANK2, KCNN4, KDM1B, KHNYN, KIF20B, KIF22, KLK11, KNTC1, KREMEN1, KRT80, LAMTOR4, LAT, LBHD1, LLGL2, LOC102724023, LTA4H, LYSMD2, MARS1, MBD1, MBIP, MCM10, MCOLN1, MECR, MED12, MED19, MED24, METTL5, MGAT4B, MINK1, MLST8, MLXIPL, MOV10, MPDU1, MPPE1, MRPS11, MTBP, MTFR1L, MTRF1L, MUC1, MUS81, MX1, MYL6, MYO15B, NAPRT, NAT9, NBN, NCOR2, NDFIP2, NDRG4, NDUFA3, NECAB3, NELFE, NEMF, NFYC, NIF3L1, NOL8, NPC1, NR1H2, NR4A2, NR6A1, NRGN, NT5DC2, NUDT4, NUP88, OGA, OGG1, OPTN, OSBPL7, OSGEPL1, OXNAD1, PAK1, PAM16, PAQR6, PCBP2, PDCD6IP, PER3, PFDN5, PHF21A, PHYKPL, PIGQ, PILRB, PITPNM1, PKD2, PLCD4, PLD3, PLEKHG4, PLPP2, POLD2, PPP2R2D, PPP4C, PPP6R3, PRELID3B, PROSER3, PRR13, PRUNE1, PRXL2B, PSD4, PTBP1, PTGES2, PTOV1, PTPN4, PUSL1, PYCR1, QKI, RAD23A, RAD9A, RASAL1, RAVER2, RBFOX2, RBM39, RBM6, RECQL4, RER1, REX1BD, REXO5, RFC2, RFTN1, RHBDF1, RHNO1, RHOT2, RITA1, RNF216, RNPEPL1, RPL22L1, RPS24, RPS9, RSRP1, RUSC1, SAP130, SAP30L, SARM1, SCAF11, SELENBP1, SF1, SH3BP2, SHMT2, SIDT2, SKIC2, SLC12A9, SLC25A10, SLC25A39, SLC25A43, SLC33A1, SLC44A1, SLCO3A1, SLTM, SMC4, SMUG1, SNF8, SNX2, SNX5, SORBS3, SPG7, SRSF5, ST6GALNAC4, STAP2, STARD3, STRN4, SUPT20H, SYNE4, SYTL2, TAF1, TAF1C, TAF1D, TAF6, TBC1D31, TCF3, TCOF1, TCTN1, TECR, TERF2, TEX10, TFDP1, TFE3, THOC2, THRB, TLE2, TM7SF2, TMCC1, TMEM120A, TMEM131L, TMEM141, TMEM147, TMEM191B, TMEM25, TMEM268, TMEM91, TMEM94, TNIP1, TNK2, TRAPPC12, TRAPPC2L, TRAPPC3, TRIM26, TRRAP, TSEN54, TTBK2, TTK, TTLL3, TUBGCP6, U2AF1L4, ULK2, USP19, VEGFB, VMP1, VPS28, WBP1, WDR27, WDR45B, WDR62, WDR90, WNK1, XRN1, YIPF5, YJU2B, ZBTB17, ZCCHC10, ZDHHC16, ZFAND2B, ZGPAT, ZMAT1, ZMIZ2, ZNF160, ZNF23, ZNF337, ZNF384, ZNF446, ZNF512, ZNF517, ZNF557, ZNF7, ZNF707, ZNF76, ZNF83, ZNF875
Column: can-25-4971_table_s15_suppst15.xlsx-MCF7-A3SS_MATS_JC-GeneID

Genes (419): ABCA2, ABCA5, ABHD16A, ABLIM2, ACOT8, ACY1, ADAM17, ADAT1, ADD1, ADGRG1, ADNP, AFDN, ALAS1, ALKBH1, ALKBH6, ALPK1, ANKHD1, ANKRD13D, ANKRD23, AP1G2, AP5S1, APEH, APTX, ARAP1, ARFGAP2, ARID3B, ATG16L2, ATP13A2, ATP6V0A1, ATRX, ATXN2L, AUP1, B4GALNT1, BAZ2A, BCLAF1, BMP1, BSDC1, BUD31, C19orf33, C21orf58, CAPN10, CARD8, CARS2, CBARP, CBX3, CBY1, CCDC106, CCDC51, CCDC74A, CCDC78, CCSAP, CDC25A, CDC27, CDC34, CDCA3, CDH18, CDKN3, CEACAM5, CELF1, CENPL, CENPV, CEP170B, CEP192, CEP70, CEP76, CEP97, CERT1, CFAP119, CHCHD7, CHD2, CHD3, CHKB, CIART, CIRBP, CIZ1, CLK2, CNBP, CNDP2, CNOT3, COL5A1, COMMD4, COPS5, COX6C, CPAMD8, CPNE1, CPSF4, CPSF7, CREBBP, CRISPLD2, CUX1, CWF19L1, DALRD3, DDB2, DDR1, DDX11, DDX39A, DDX41, DEPDC4, DHPS, DHRS1, DIS3L, DNAJC10, DNAJC21, DNM1, DNMT1, DOCK1, DTX3, DUS4L, DYNC1I2, DYNC2H1, DYNC2LI1, ECHDC2, EDF1, EEF1D, EFNA1, EGFL8, EIF2B2, EIF2B5, EIF4A1, EIF4A2, EIF4G1, ELF2, ELP2, EMC1, EML3, ENPP1, ENY2, EP400, EPB41, EPG5, EPN1, ERBB2, ERFE, ERI3, ERVK3-1, ETNK2, FADS3, FAM110A, FAM76B, FBXO17, FBXW5, FCSK, FECH, FIRRM, FOXP4, FPGS, FRYL, FSCN2, FUBP1, FUZ, GABPB2, GCLC, GEN1, GGA3, GIT2, GMPPA, GPAA1, GPAT2, GPHRB, GPR108, GRAMD2B, GRINA, GTPBP3, HAGHL, HECTD1, HEXB, HLA-C, HM13, HMGN1, HNRNPH1, HOOK2, HSF1, IBTK, IDH3G, IGSF8, IL17RC, IL17RE, IL20RA, IMPDH1, INPPL1, IP6K2, ISOC2, ISYNA1, ITFG2, JOSD2, KANK2, KCNN4, KDM1B, KHNYN, KIF20B, KIF22, KLK11, KNTC1, KREMEN1, KRT80, LAMTOR4, LAT, LBHD1, LLGL2, LTA4H, LYSMD2, MBD1, MBIP, MCM10, MCOLN1, MECR, MED12, MED19, MED24, METTL5, MGAT4B, MINK1, MLST8, MLXIPL, MOV10, MPDU1, MPPE1, MRPS11, MTBP, MTFR1L, MTRF1L, MUC1, MUS81, MX1, MYL6, MYO15B, NAPRT, NAT9, NBN, NCOR2, NDFIP2, NDRG4, NDUFA3, NECAB3, NELFE, NEMF, NFYC, NIF3L1, NOL8, NPC1, NR1H2, NR4A2, NR6A1, NRGN, NT5DC2, NUDT4, NUP88, OGA, OGG1, OPTN, OSBPL7, OSGEPL1, OXNAD1, PAK1, PAM16, PAQR6, PCBP2, PDCD6IP, PER3, PFDN5, PHF21A, PHYKPL, PIGQ, PILRB, PITPNM1, PKD2, PLCD4, PLD3, PLEKHG4, PLPP2, POLD2, PPP2R2D, PPP4C, PPP6R3, PRELID3B, PROSER3, PRR13, PRUNE1, PRXL2B, PSD4, PTBP1, PTGES2, PTOV1, PTPN4, PUSL1, PYCR1, QKI, RAD23A, RAD9A, RASAL1, RAVER2, RBFOX2, RBM39, RBM6, RECQL4, RER1, REX1BD, REXO5, RFC2, RFTN1, RHBDF1, RHNO1, RHOT2, RITA1, RNF216, RNPEPL1, RPL22L1, RPS24, RPS9, RSRP1, RUSC1, SAP130, SAP30L, SARM1, SCAF11, SELENBP1, SF1, SH3BP2, SHMT2, SIDT2, SKIC2, SLC12A9, SLC25A10, SLC25A39, SLC25A43, SLC33A1, SLC44A1, SLCO3A1, SLTM, SMC4, SMUG1, SNF8, SNX2, SNX5, SORBS3, SPG7, SRSF5, ST6GALNAC4, STAP2, STARD3, STRN4, SUPT20H, SYNE4, SYTL2, TAF1, TAF1C, TAF1D, TAF6, TBC1D31, TBCE, TCF3, TCOF1, TCTN1, TECR, TERF2, TEX10, TFDP1, TFE3, THOC2, THRB, TLE2, TM7SF2, TMCC1, TMEM120A, TMEM131L, TMEM141, TMEM147, TMEM191B, TMEM25, TMEM268, TMEM91, TMEM94, TNIP1, TNK2, TRAPPC12, TRAPPC2L, TRAPPC3, TRIM26, TRRAP, TSEN54, TTBK2, TTK, TTLL3, TUBGCP6, U2AF1L4, ULK2, USP19, VEGFB, VMP1, VPS28, WBP1, WDR27, WDR45B, WDR62, WDR90, WNK1, XRN1, YIPF5, YJU2B, ZBTB17, ZCCHC10, ZDHHC16, ZFAND2B, ZGPAT, ZMAT1, ZMIZ2, ZNF160, ZNF23, ZNF337, ZNF384, ZNF446, ZNF512, ZNF517, ZNF557, ZNF7, ZNF707, ZNF76, ZNF83, ZNF875
Column: can-25-4971_table_s15_suppst15.xlsx-MCF7-A3SS_MATS_JC-geneSymbol

Genes (396): ABCD4, ABHD17A, ACAA1, ACTL6A, ACTR6, ADCY6, AKAP8L, ALDH18A1, ANAPC15, ANKRD49, ANKZF1, ANXA2, AP1G2, AP4M1, APEX1, APRT, APTX, ASAH1, ASCC2, ATG16L1, ATG9A, ATP5MC1, ATP6AP1, ATXN2L, AUP1, BACC1, BBS1, BEST1, BLVRB, BMP4, BRCA1, BUD23, C19orf47, C3, CACNA1H, CACTIN, CAMK2D, CAPS, CARD14, CCDC7, CCDC91, CCNDBP1, CD151, CDK11A, CDK11B, CDK16, CDK18, CDK20, CDKN1C, CENPT, CENPX, CEP120, CEP164, CEP295, CES4A, CFAP410, CFL2, CHCHD7, CHD8, CHTF18, CIT, CLEC16A, CLK4, CLN3, CLN6, CNKSR1, CNOT8, CNTROB, COMMD4, COPS5, CPEB2, CPNE1, CREB3L4, CRELD1, CTNND1, CYREN, DAG1, DBNDD2, DCAF11, DDX17, DDX56, DET1, DHPS, DNAJC17, DNAJC19, DNASE1, DPH1, DTYMK, DUS1L, ECT2, EEF1D, EIF2B5, EIF3K, EIF4G2, EMC4, ENSA, ENY2, EPS15L1, ERBB2, ERCC8, ESPL1, ETFRF1, EXD3, EZH2, FAAH, FAAP100, FAHD2A, FAM149B1, FAM219A, FANCA, FASTK, FASTKD4, FBXL12, FBXW5, FIGNL1, FLOT1, FNTA, FUZ, FXYD3, GALE, GEMIN2, GET1, GMPR2, GOLGA3, GORASP1, GRK2, GSTK1, HAGHL, HAUS4, HEMK1, HEXD, HIPK1, HMGN2, HNRNPC, HNRNPH1, HPS1, HSF1, HUS1, HYI, HYOU1, IDH3A, IDH3B, IDH3G, IDUA, IFI35, IFI6, IMP4, INTS11, INTS14, IPO4, ITFG1, ITGB4, KCTD18, KDM5C, KIZ, KLHL17, KLHL36, LARP1, LCLAT1, LETMD1, LFNG, LIN54, LMBR1L, LRSAM1, LTBP1, MAN2A2, MAP3K12, MAP3K9, MAP4K4, MARS1, MATCAP1, MAU2, MCM4, MCRIP2, MGA, MGLL, MICALL1, MICALL2, MIGA2, MKNK1, MLH1, MMS19, MPRIP, MRPL21, MRPL24, MRPL38, MRPL43, MRPL9, MRPS23, MRRF, MRTFB, MSANTD2, MTO1, MVD, MYL6, N4BP2L2, NAA60, NACA, NAT9, NCEH1, NCOR2, NDUFAF7, NEBL, NECAB3, NEK8, NELFCD, NEMP1, NFIB, NFS1, NFU1, NLN, NME3, NMRAL1, NOP56, NPEPPS, NPHP3, NPIPB5, NRM, NSMCE2, NT5C, NTMT1, NUP98, OBSL1, OCIAD1, ODF2, OS9, P4HA2, PABPC4, PARK7, PARP10, PARP9, PARPBP, PCBP4, PCNX4, PEA15, PEX1, PFKM, PHB1, PHKG2, PHPT1, PIDD1, PIGT, PLAGL1, PLCD1, PLD3, PLEKHS1, PLSCR3, PNPO, POLI, POLL, POLM, PPIE, PPIH, PPP1R37, PPP4R3A, PQBP1, PRDM10, PRDX1, PRKRA, PRPF38A, PRPS2, PRSS22, PSMA4, PSMA7, PSMD4, PYROXD2, RAB17, RACK1, RAD51C, RAD52, RAD9A, RALGAPA1, RAP1B, RAP1GDS1, RBM3, RECQL4, REX1BD, RFX5, RHOT2, RNF13, RNF170, RPL10A, RPL12, RPL13A, RPL17, RPL35A, RPLP0, RPS12, RPUSD3, RSRC1, RSRP1, SAFB2, SAMD11, SCARB1, SEC31A, SEC61G, SEMA3B, SETD6, SFSWAP, SH3YL1, SHANK2, SHKBP1, SIGIRR, SLC12A4, SLC22A17, SLC25A35, SLC39A11, SLC44A2, SLC4A7, SLC50A1, SLC52A2, SLC6A9, SLTM, SMARCC2, SMG7, SMPD1, SMUG1, SNX15, SPECC1, SPEG, SPG7, SPINT1, SRSF5, SSBP4, SSH3, ST3GAL3, STAT2, STK11IP, STX10, SUMF2, SYNE4, SYNRG, TAF15, TAF6, TASP1, TBCD, TBL2, TDRKH, TEAD2, TESC, THNSL1, THUMPD2, TM7SF2, TMEM126A, TMEM128, TMEM147, TMEM161A, TMEM208, TMEM218, TMEM70, TMTC4, TP53BP1, TPD52, TPP1, TRAPPC6B, TRIM3, TRMT2B, TRNT1, TROAP, TRPM7, TSEN15, TSEN34, TTC19, TTPAL, UBAP2L, UBE2J2, UBE2V1, UBE4A, UPK2, USP32, USP43, USP5, VAMP7, VIPR1, VPS29, WBP1, WHR1, XPNPEP1, XPOT, YDJC, ZC3H14, ZC3H7A, ZDHHC4, ZFPL1, ZMYM5, ZMYND8, ZNF101, ZNF148, ZNF461, ZNF606, ZNF621, ZNF653, ZNF688, ZNF692, ZNF740, ZSCAN9
Column: can-25-4971_table_s15_suppst15.xlsx-MCF7-A5SS_MATS_JC-GeneID

Genes (396): ABCD4, ABHD17A, ACAA1, ACTL6A, ACTR6, ADCY6, AKAP8L, ALDH18A1, ANAPC15, ANKRD49, ANKZF1, ANXA2, AP1G2, AP4M1, APEX1, APRT, APTX, ASAH1, ASCC2, ATG16L1, ATG9A, ATP5MC1, ATP6AP1, ATXN2L, AUP1, BACC1, BBS1, BEST1, BLVRB, BMP4, BRCA1, BUD23, C19orf47, C3, CACNA1H, CACTIN, CAMK2D, CAPS, CARD14, CCDC7, CCDC91, CCNDBP1, CD151, CDK11A, CDK11B, CDK16, CDK18, CDK20, CDKN1C, CENPT, CENPX, CEP120, CEP164, CEP295, CES4A, CFAP410, CFL2, CHCHD7, CHD8, CHTF18, CIT, CLEC16A, CLK4, CLN3, CLN6, CNKSR1, CNOT8, CNTROB, COMMD4, COPS5, CPEB2, CPNE1, CREB3L4, CRELD1, CTNND1, CYREN, DAG1, DBNDD2, DCAF11, DDX17, DDX56, DET1, DHPS, DNAJC17, DNAJC19, DNASE1, DPH1, DTYMK, DUS1L, ECT2, EEF1D, EIF2B5, EIF3K, EIF4G2, EMC4, ENSA, ENY2, EPS15L1, ERBB2, ERCC8, ESPL1, ETFRF1, EXD3, EZH2, FAAH, FAAP100, FAHD2A, FAM149B1, FAM219A, FANCA, FASTK, FASTKD4, FBXL12, FBXW5, FIGNL1, FLOT1, FNTA, FUZ, FXYD3, GALE, GEMIN2, GET1, GMPR2, GOLGA3, GORASP1, GRK2, GSTK1, HAGHL, HAUS4, HEMK1, HEXD, HIPK1, HMGN2, HNRNPC, HNRNPH1, HPS1, HSF1, HUS1, HYI, HYOU1, IDH3A, IDH3B, IDH3G, IDUA, IFI35, IFI6, IMP4, INTS11, INTS14, IPO4, ITFG1, ITGB4, KCTD18, KDM5C, KIZ, KLHL17, KLHL36, LARP1, LCLAT1, LETMD1, LFNG, LIN54, LMBR1L, LRSAM1, LTBP1, MAN2A2, MAP3K12, MAP3K9, MAP4K4, MATCAP1, MAU2, MCM4, MCRIP2, MGA, MGLL, MICALL1, MICALL2, MIGA2, MKNK1, MLH1, MMS19, MPRIP, MRPL21, MRPL24, MRPL38, MRPL43, MRPL9, MRPS23, MRRF, MRTFB, MSANTD2, MTO1, MVD, MYL6, N4BP2L2, NAA60, NACA, NAT9, NCEH1, NCOR2, NDUFAF7, NEBL, NECAB3, NEK8, NELFCD, NEMP1, NFIB, NFS1, NFU1, NLN, NME3, NMRAL1, NOP56, NPEPPS, NPHP3, NPIPB5, NRM, NSMCE2, NT5C, NTMT1, NUP98, OBSL1, OCIAD1, ODF2, OS9, P4HA2, PABPC4, PARK7, PARP10, PARP9, PARPBP, PCBP4, PCNX4, PEA15, PEX1, PFKM, PHB1, PHKG2, PHPT1, PIDD1, PIGT, PLAGL1, PLCD1, PLD3, PLEKHS1, PLSCR3, PNPO, POLI, POLL, POLM, PPIE, PPIH, PPP1R37, PPP4R3A, PQBP1, PRDM10, PRDX1, PRKRA, PRPF38A, PRPS2, PRSS22, PSMA4, PSMA7, PSMD4, PYROXD2, RAB17, RACK1, RAD51C, RAD52, RAD9A, RALGAPA1, RAP1B, RAP1GDS1, RBM3, RECQL4, REX1BD, RFX5, RHOT2, RNF13, RNF170, RPL10A, RPL12, RPL13A, RPL17, RPL35A, RPLP0, RPS12, RPUSD3, RSRC1, RSRP1, SAFB2, SAMD11, SCARB1, SEC31A, SEC61G, SEMA3B, SETD6, SFSWAP, SH3YL1, SHANK2, SHKBP1, SIGIRR, SLC12A4, SLC22A17, SLC25A35, SLC39A11, SLC44A2, SLC4A7, SLC50A1, SLC52A2, SLC6A9, SLTM, SMARCC2, SMG7, SMPD1, SMUG1, SNX15, SPECC1, SPEG, SPG7, SPINT1, SRSF5, SSBP4, SSH3, ST3GAL3, STAT2, STK11IP, STX10, SUMF2, SYNE4, SYNRG, TAF15, TAF6, TASP1, TBC1D7, TBCD, TBL2, TDRKH, TEAD2, TESC, THNSL1, THUMPD2, TM7SF2, TMEM126A, TMEM128, TMEM147, TMEM161A, TMEM208, TMEM218, TMEM70, TMTC4, TP53BP1, TPD52, TPP1, TRAPPC6B, TRIM3, TRMT2B, TRNT1, TROAP, TRPM7, TSEN15, TSEN34, TTC19, TTPAL, UBAP2L, UBE2J2, UBE2V1, UBE4A, UPK2, USP32, USP43, USP5, VAMP7, VIPR1, VPS29, WBP1, WHR1, XPNPEP1, XPOT, YDJC, ZC3H14, ZC3H7A, ZDHHC4, ZFPL1, ZMYM5, ZMYND8, ZNF101, ZNF148, ZNF461, ZNF606, ZNF621, ZNF653, ZNF688, ZNF692, ZNF740, ZSCAN9
Column: can-25-4971_table_s15_suppst15.xlsx-MCF7-A5SS_MATS_JC-geneSymbol

Genes (330): ABHD14A-ACY1, ABI1, ABRAXAS1, ACAA1, ACAD10, ACBD5, ACP1, ACSF2, ACTN4, ADAM15, ADAMTS17, ADCK1, ADK, AHI1, AIFM3, ALG13, ALG6, ANKMY1, ANKRD39, AP2M1, APH1A, APTX, ARHGEF39, ARL16, ARMC9, ATAD3A, ATG4D, ATOX1, ATP11A, ATP1B3, ATP2A3, ATP5MJ, ATP6V0A1, ATP7A, ATR, ATXN3, BAG6, BAZ1A, BCAS3, BRCA1, BRD10, BRIP1, BTN2A2, CADPS2, CAPRIN2, CARD8, CCDC170, CD276, CENPK, CENPO, CEP57, CERS2, CFAP92, CFLAR, CHEK2, CIZ1, CKLF-CMTM1, CLASP1, CNPY4, COL5A1, COQ8B, CSNK2A1, CSPP1, CWF19L1, CYRIB, D2HGDH, DAG1, DENND1B, DHRSX, DIABLO, DLG1, DLG4, DMKN, DMXL2, DNAJC15, DNM2, DNMT3B, DPM1, DPY19L4, DPY30, DPYSL4, DRC10, DRC4, DYNLT2B, EDEM2, EEF1D, EIF4G3, ELF5, EMG1, EML2, ENDOV, ENOSF1, EPB41L1, ESRP2, ESYT2, EXOC7, FARP2, FBRS, FBRSL1, FCHSD1, FGFR3, FLAD1, FLOT1, FLOT2, FNBP1, FOXM1, FUZ, FXYD3, GIT2, GOLGA1, GPRASP2, GTF2I, GTF2IRD2B, GXYLT2, HDAC10, HDHD2, HEXD, HIPK3, HMG20B, HMGN2, HNRNPM, HPSE, HSD3B7, HTRA2, IFNAR2-IL10RB, IL17RC, IMPDH2, KCTD20, KIAA1191, KIFC3, KRR1, LDAH, LGALS1, LMF1, LRRFIP2, LSM14B, LSR, LTA4H, LTAP1, LTBR, LYRM1, MACROH2A1, MAGT1, MAN2C1, MAPK12, MARK2, MBNL1, MBOAT1, MCCC1, MEGF6, MEGF8, METTL26, METTL2B, MFSD8, MGAT4B, MGME1, MIOS, MKKS, MPDU1, MPV17, MRPL21, MRPS18A, MRPS28, MRPS31, MRPS6, MTHFSD, MTMR2, MTO1, MUC1, MVK, N4BP2L2, NBPF14, NBPF15, NBPF9, NDST1, NDUFAF6, NEMF, NET1, NIPAL2, NIPBL, NMRAL1, NPRL3, NUMA1, OGDH, OPA1, PCK2, PCP4, PFDN5, PGAP3, PICALM, PILRB, PITPNA, PKD1, PKM, PLEKHA6, PNPO, PNPT1, POGZ, PPIL3, PPP2R5C, PRKRIP1, PROM2, PTPA, PUM2, PUS7, QTMAN, QTRT1, RAD51D, RAD54L, RALGPS1, RAMAC, RAPH1, RBBP7, RBBP8, RBM23, RCOR3, RPAP1, RPL21, RPS13, RPS25, RPS6KB1, RPS6KC1, RRM2B, RUSC1, SBF1, SCUBE2, SEC11A, SELENBP1, SERF2, SETX, SEZ6L2, SFXN2, SGO1, SIPA1L1, SIRT6, SLC25A14, SLC25A36, SLC2A11, SLC35B2, SLC35D4, SLC37A1, SLC39A14, SLC39A9, SLC66A3, SLC9A7, SLC9D1, SLF1, SMC4, SOS1, SPAG4, SPG7, SPIN1, SPINT1, SPNS1, SPOP, SPRING1, SRGAP1, SRSF3, ST3GAL1, STIL, STK25, STRADA, STX16, SULF1, SUN1, SYNCRIP, TARDBP, TARS2, TASOR2, TATDN1, TBC1D32, TBCE, TBL1XR1, TCEA2, TCF3, TCFL5, TCP11L1, TDRKH, TEX14, TEX264, TIA1, TLK2, TMEM116, TMEM126B, TMEM179B, TMEM230, TMEM50A, TMEM63B, TMEM87A, TNK1, TNNT1, TNRC6A, TNRC6B, TOP3B, TPK1, TPRA1, TPTE, TRAF6, TRAPPC3, TRIM16, TRIM37, TRIP6, TRPT1, TSC22D4, TSLIG1, TSLIG3C, TUBD1, TYK2, UBAC2, UBAP2L, UBR1, UBXN2B, ULK1, UQCRH, USP34, VEGFA, WDR27, WIPF2, WNK2, YARS1, ZBTB25, ZC3H14, ZFAND1, ZFYVE26, ZMYND8, ZNF180, ZNF280D, ZNF346, ZNF621, ZRANB3
Column: can-25-4971_table_s15_suppst15.xlsx-MCF7-MXE_MATS_JC-GeneID

Paper: PMC13669733 (part 11 of 16)
